Paper: PMC6450774
Source: Rummagene, which extracts columns of genes from supplementary tables. Genes are given as human symbols even where the study used another organism, and not in the table's order.

Column: v1.xml-Table_2-Gene
Genes (10): SCN5A, DSG2, BRCA1, APOB, MSH6, DSP, APC, TNNT2, KCNQ1, BRCA2
